Source: Rummagene, which extracts columns of genes from supplementary tables. Genes are given as human symbols even where the study used another organism, and not in the table's order.

Genes (58): ANLN ARL6IP6 ARL8B ASAP1 BCAR3 BLM BMAL2 BZW1 CCNB1 CCNE1 CCT5 CD59 CDC20 CDCP1 CELSR1 CKAP5 DCBLD2 DSG3 DUSP7 ELOC F3 FRMD6 GNA15 GPR87 IL20RB KIF18A KRT6A LDHA MAD2L1 MAP2K1 MAP4K4 MET NAP1L4 NCAPD2 NDRG1 NT5E PAICS PFKP PMAIP1 PNMA1 PSMA1 PSMC4 PSMD11 PSMD14 PTPN12 RALA RALB RRAD S100A2 SASS6 SLC22A3 SMS ST3GAL1 TANC2 TGM2 TRIP13 UPP1 ZBED2
Column: jciinsight-10-174264-s248.xlsx-Table_S7-Table_S7_Consistent_genes_altered_relative_to_tumor_grade_includes_also_receiver_operating_characteristics_area_under_the_curve_data

Genes (7): EIF4EBP1 MAD2L2 MAPKAPK3 MCFD2 MT2A PITPNC1 TIMM9
Column: jciinsight-10-174264-s248.xlsx-Table_S7-Unnamed_1

Genes (10): ACVR1B ARRB1 BSPRY DCDC2 MYOM1 NDRG2 PDX1 PGPEP1 SARM1 ZFPM1
Column: jciinsight-10-174264-s248.xlsx-Table_S7-Unnamed_4

Genes (22): ABCC3 ATP10B CAPN5 CLRN3 CTSE DNAH2 ELF3 FAM3D GPX2 GSDMB LGALS4 LIMA1 LMO4 SLC12A2 SLC37A1 TMPRSS3 TOX3 TRIM31 TSPAN3 TSPAN8 USP54 VSIG2
Column: jciinsight-10-174264-s248.xlsx-Table_S7-Unnamed_5

Genes (45): AGPAT4 AMIGO2 ANKRD10 AXL BCL9L CAMK2G CCN6 CD109 CD9 CMTM3 COL6A3 COL7A1 COPS7A DKK1 ENO2 H2AC6 HPS4 ITGA3 ITGA5 ITGB1 KERA LAMC1 LOX LOXL2 MMP14 NARF PLAG1 PLXNA1 PMEPA1 POSTN PPP4R1 PSPC1 PTGES PTK7 PXDN RAB42 S100A2 SLC16A5 TGFB1 TGFBI TMC6 TNFRSF21 TPD52L2 TULP3 WNT5A
Column: jciinsight-10-174264-s248.xlsx-Table_S7-Unnamed_8

Genes (43): ABCA3 ACY3 AKR7A3 ALDH9A1 AMIGO1 ANAPC13 ARHGEF3 AZGP1 C20orf141 CCDC60 CDO1 CHN2 CLCN1 CSF1 CYP7B1 EPB41 FAM9B FBXL17 G6PC2 GAS2 GPD1L HSDL2 IQGAP2 MSI1 NDFIP1 PDE3B PEX7 PGRMC2 PHYH PTGER4 RAB26 RETREG1 RGS11 RIMBP2 SEC23B SFXN2 TEX2 TMEM121B TMEM64 TMT1A TRARG1 TRIM24 ZNF253
Column: jciinsight-10-174264-s248.xlsx-Table_S7-Unnamed_9

Genes (585): ABCC1 ABCC3 ABCG1 ABHD17C ACER3 ACSL5 ACTN4 ADAM10 ADAM8 ADAMTS6 ADAR ADM ADSS2 AFG2A AGR2 AHNAK2 AHR ANKRD10 ANKRD22 ANLN ANXA2 ANXA3 AOC1 AP1S3 AP3M2 APAF1 AQP5 ARF4 ARF6 ARFIP1 ARHGAP26 ARL6IP1 ARPC5L ASAP2 ASPH ASPHD2 ASPM ATAD2 ATP10B ATP2C2 AURKA B3GNT5 B4GALT4 B4GALT5 BACE2 BAIAP2L1 BARD1 BCAR3 BCAS1 BCL2L1 BCL2L15 BICD1 BIK BIRC3 BLZF1 BMAL2 BORA BPNT1 BRIP1 BUB1 BUB1B C19orf33 C1GALT1 C1orf116 C4BPB CA9 CACNB3 CALML4 CAMK2G CAMK2N1 CANT1 CAP1 CAPN5 CARD11 CASK CASP8 CBLC CCL20 CCNA2 CCNB1 CCNB2 CCNE1 CD55 CDC20 CDC23 CDC25B CDCA2 CDCA7 CDCA8 CDCP1 CDH17 CDK1 CDKN3 CDS1 CEACAM1 CEACAM5 CEACAM6 CELSR1 CEMIP CENPE CENPF CENPI CENPK CENPL CENPN CENPU CENPW CEP55 CEP72 CERS6 CFL1 CGN CHEK1 CHMP5 CIP2A CKAP2 CKAP2L CKS2 CLDN12 CLDN18 CLDN23 CLRN3 CMPK2 CNNM4 CNOT6 COL17A1 COP1 CORO1C CORO2A COXFA4L3 CPAP CRIP1 CSTA CSTB CTSE CTSV CTTN CXCL5 CXorf38 CYP4F3 DAPP1 DDX39A DDX60 DDX60L DEPDC1 DEPDC1B DGKH DHFR DHRS9 DIAPH3 DLG1 DLGAP5 DNAH2 DNTTIP1 DOCK5 DOK4 DPP3 DPY19L1 DTL DUSP6 E2F7 E2F8 EBP ECM1 ECT2 EFNA1 EFNA4 EFNB2 EHF ELF3 ELF4 ELOVL6 ENO2 EPB41L1 EPHA2 EPHA4 EPPK1 EPS8L1 EPSTI1 ERCC6L EREG ETHE1 ETNK1 EXPH5 EZH2 F5 FA2H FAM111B FAM91A1 FANCA FANCD2 FANCI FAR2 FAT1 FERMT1 FGFBP1 FHL2 FLNB FMN1 FOXL1 FOXM1 FRK FRMD5 FRYL FUT2 FUT3 FXYD3 GAD1 GALE GALNT12 GALNT6 GBP2 GDA GDPD3 GEN1 GINS1 GJB2 GNE GNPTAB GNRH1 GPRC5A GPSM2 GRHL1 GSDMB GSS H2AC6 H2BC21 H2BC5 HDGF HELLS HENMT1 HEPH HK2 HKDC1 HMGB2 HMGCS1 HMMR HOXB3 HOXC9 HPGD HPSE HRH1 HTATIP2 IDH1 IFI27 IFI44 IFI44L IFI6 IGF2BP3 IL1R2 IL1RN INAVA INF2 INPP4B IRAK2 IRAK3 IRF9 ITGA2 ITGA3 ITGA6 ITGB4 ITPR3 JPT1 JUP KCNE3 KCNK1 KHDC4 KIF11 KIF14 KIF15 KIF20A KIF23 KIF2C KIF4A KLF7 KLHL3 KLK10 KLK6 KNTC1 KPNA2 KRAS KRT6B KYNU LACTB2 LAMB3 LAMC2 LCN2 LDHA LEMD1 LETM2 LGALS3 LGALS4 LGR5 LIMA1 LIPH LMNB1 LMO7 LPAR5 LPCAT4 LRCH1 LRP8 LRRC1 LRRC31 LRRFIP1 LYN MACC1 MACROH2A1 MAD2L1 MAL2 MALL MAPK6 MBOAT2 MCM10 MCM2 MCM4 MCU MEAK7 MELK MFSD6 MGAT4B MGLL MITD1 MKI67 MLPH MMP28 MND1 MOCOS MPZL1 MPZL3 MREG MSLN MSMO1 MSX2 MTFR2 MTMR11 MUC1 MUC13 MUC17 MUC20 MUC4 MVP MX1 MX2 MXD1 MYD88 MYEOV MYL12B MYOF NAB1 NADSYN1 NCAPG NCAPH NCEH1 NCOA3 NDC1 NDC80 NDE1 NEK2 NEK6 NET1 NFE2L3 NHS NIF3L1 NMU NOD2 NQO1 NR1I2 NR2C1 NRP2 NSDHL NSUN2 NT5E NUF2 NUP37 NUSAP1 OAS1 OAS2 OAS3 OCIAD2 OIP5 OSBPL10 OSBPL3 OXSR1 PAK1 PARP12 PARP4 PARPBP PBK PBX4 PCDH1 PCDH7 PCGF3 PCLAF PCSK6 PHF19 PI3 PIK3C2B PKM PLAC8 PLEKHA6 PLEKHA7 PLK4 PLOD2 PLS1 PLXNA1 PML PNPLA3 POC1B POF1B POLE2 POLQ PPARG PRC1 PRKAA1 PRKCI PRR15 PRRC2C PRXL2B PSCA PTBP3 PTK6 PTPRH PTPRJ PTPRR PTTG1 PTTG1IP PYGB QSOX1 RAB11A RAB25 RAC1 RACGAP1 RAD18 RAD51AP1 RAE1 RALA RAP1B RAPH1 RASA2 RHBDL2 RHOF RHPN2 RIPK2 RIPK3 RNASEL RNF128 RNF149 RNF213 RNF24 RPA3 RRM2 RTP4 S100A14 S100A4 S100P SACK1B SACK1D SAMD12 SAMD9 SAT1 SCCPDH SCEL SCNN1A SDC1 SDR16C5 SERPINB5 SESTD1 SFN SFXN1 SGPP2 SH2D4A SH3KBP1 SHCBP1 SHROOM3 SIM2 SKAP2 SLC12A2 SLC16A1 SLC25A13 SLC26A9 SLC2A1 SLC35A2 SLC44A1 SLC44A2 SLC4A11 SLC5A3 SLC6A14 SLC7A11 SLC7A7 SLCO4A1 SLFN13 SMAD3 SMAGP SMC2 SMC4 SNRPG SORD SP1 SPAG1 SPAG5 SPC25 SPINK5 SPTLC2 SRI ST6GALNAC1 STEAP1 STIL STK24 STK31 STRIP2 STS SUCNR1 SULT1C2 SUMO1 SYTL2 TACC3 TACSTD2 TAOK3 TBL1XR1 TFF1 TFF2 TFRC TJP3 TMC6 TMEM171 TMEM45B TMEM62 TMEM92 TMPRSS3 TMPRSS4 TMTC2 TNFAIP2 TNFRSF21 TNFSF10 TNFSF11 TNIK TOP2A TOR1B TPI1 TPRG1 TPX2 TRAK1 TRIB2 TRIM14 TRIM15 TRIM16 TRIM29 TRIM31 TRIM59 TRIP13 TSPAN1 TSPAN5 TSPAN8 TTC39B TTC9 TTF2 TTK TUBA4A TUFT1 TXN TXNDC9 TYMS UBA1 UBA6 UBE2C USH1C VILL VNN1 VRK1 WDHD1 WFDC2 XAF1 XRCC4 YOD1 YTHDF1 YWHAB ZDHHC13 ZDHHC20 ZDHHC5 ZG16B ZMPSTE24 ZMYND8 ZNF224 ZNF462 ZWINT
Column: jciinsight-10-174264-s248.xlsx-Table_S8-Table_S8_Consistent_genes_that_are_changed_at_the_pre-malignant_pancreatic_disease_stage

Genes (1006): A1CF ABAT ABCA12 ABCA8 ABI3 ACAT1 ACOT9 ACSL5 ACSS1 ACTL6B ACTN1 ACVR1B ADAM17 ADAM28 ADCY9 ADM ADORA2B AFAP1 AFF1 AGBL3 AGPS AGR3 AHSA1 ALAD ALDH1A1 ALDH5A1 ALDH9A1 ALG9 AMBP AMBRA1 AMIGO1 ANGEL1 ANKLE2 ANKRD22 ANKRD50 ANLN ANO1 ANXA1 ANXA5 APC2 APLP1 APOBEC3C APOL1 APPL1 ARFIP2 ARHGAP26 ARHGEF3 ARHGEF4 ARL4C ARPC2 ARRB1 ARRDC2 ARVCF ASAP1 ASTN2 ATAD2 ATF4 ATP10A ATP2A3 ATP5MG ATP6V0D2 ATP6V1D AZGP1 B3GALNT2 B3GNT5 BACE2 BACH2 BAIAP3 BARD1 BCAS1 BCKDK BCL2L15 BCL9L BCLAF3 BEGAIN BHLHE23 BHLHE40 BIK BKGD BLM BMPR2 BNIP3 BPNT1 BRCA1 BST1 BTD BTG2 BUB1 BUB1B C16orf89 C1QL1 C2CD4B CACHD1 CACNA1I CALML4 CALU CANT1 CAPN5 CAPN9 CAPRIN2 CASK CBX7 CCDC25 CCN6 CCNA2 CCNG2 CD109 CD276 CD300A CD36 CDA CDC20 CDCA4 CDCA7 CDH18 CDH2 CDH22 CDH3 CDKN2B CDNF CDO1 CEBPA CELF4 CELSR1 CEMIP2 CENPK CENPN CEP68 CFTR CHAD CHEK1 CHRM3 CKAP2 CKAP2L CKS2 CLDN18 CLDN2 CLDN3 CLEC5A CLEC7A CLIP4 CLRN3 CLU CLYBL CMKLR2 CMTM6 CMTM8 CNFN CNNM3 CNOT6 COL11A1 COL12A1 COL7A1 COMMD10 COP1 COPS7A CORIN CORO2A COXFA4L3 CP CPAP CRACD CRAMP1 CSNK1A1 CST2 CST6 CSTB CTNNA2 CTNND2 CTSC CTSE CTSS CUTA CXCL12 CXCL16 CYB5D1 CYP2C18 CYP2C9 CYP2S1 CYP4V2 CYP7B1 DACT1 DAP DAPP1 DCDC2 DDC DENND3 DHCR7 DIP2B DIRAS1 DIS3L DKK1 DLG5 DLGAP5 DNAJA4 DNAJC3 DNAJC9 DNMT1 DOP1B DPEP1 DPM3 DPP3 DPY19L1 DSCC1 DSN1 DTL DUS4L DYNC1I2 DYNC2H1 DYNC2I1 DYNLT3 DZIP1 E2F8 EEF1D EFR3A EGLN3 EIF3J EIF4A3 EIF4E2 EIF6 ELAC1 ELAPOR1 ELK3 ELL2 ELOC EMB EMG1 EMP3 ENO1 ENO2 ENTPD1 ENTPD3 EPB41 EPB41L1 EPHA2 EPHX1 EPHX2 EREG F5 FAAH FABP3 FADD FAHD2A FAM107A FAM111A FAM117A FAM149A FAM162B FAM3B FAM3D FAM91A1 FANCD2 FANCI FAR2 FAS FBXL17 FBXL2 FBXL3 FCN2 FERMT3 FHDC1 FITM1 FKBP2 FMNL2 FN1 FNDC3A FOXM1 FOXN3 FOXQ1 FREM1 FRMD6 FUT2 FXYD1 G6PC3 GABARAPL1 GAD2 GALK1 GALNT6 GALNT9 GAPDH GATA3 GATM GDI1 GEN1 GFI1 GFUS GGT6 GINS3 GIPC2 GJB2 GJB6 GLYCTK GNA15 GNE GNPTAB GOPC GPATCH2 GPD1L GPHN GPR27 GPR3 GPR87 GPX2 GRAMD2B GRIA4 GSDMB GSK3A GSTA1 GSTA4 GSTO1 GUCY1A2 H2BC21 HADHA HBQ1 HCCS HDHD2 HDIP1 HELLS HEPACAM2 HES6 HEYL HIP1R HK2 HLF HMGXB4 HMMR HNRNPAB HOMER3 HOOK1 HRH1 HS6ST1 HSD11B1L HSD17B8 HSF2BP HSF4 IBSP IDH1 IDS IFNGR2 IFT54 IFT56 IGFALS IGFBP7 IL6ST IMPA2 INPP4B INSIG1 INSL3 INTS6 IQGAP2 IRAG2 IRAK2 IRAK3 ISOC1 ITGA5 ITGAM ITGB4 ITGBL1 KAT2B KCNE3 KCNH2 KCNIP2 KCNJ2 KCNK17 KCNQ2 KCTD10 KDM2A KDM3A KIF12 KIFC3 KLF15 KLF16 KLHDC9 KLHL3 KLK1 KPNA1 KRT15 KRT18 KRT6B KYNU LAMA4 LBH LETM2 LGALS1 LGALS2 LGALS4 LIF LIFR LIMA1 LIPG LMF1 LMNB1 LMNB2 LMO1 LMO3 LMO4 LPCAT1 LRIG1 LRP6 LRRC15 LRRC31 LRRC36 LRRC8A LRRN3 LSM8 LYN LYPD3 LYRM1 MAD2L2 MALL MAN2A1 MAP2K1 MAP3K2 MAP4K5 MAPK6 MAPK8IP2 MAPK9 MAPT MARCHF8 MATN3 MBIP MBOAT2 MCF2L MCM2 MCM6 MED1 MED12 MEIS1 MELK MESP1 MFGE8 MFSD6 MFSD6L MIB2 MICA MLXIP MMP12 MMP14 MMP7 MMP9 MNX1 MOAP1 MOCOS MOCS2 MPHOSPH6 MPP7 MPZL1 MT2A MT3 MTUS1 MTUS2 MUC13 MUC15 MUC16 MUC4 MUC7 MUCL3 MVP MXD1 MXI1 MYBBP1A MYLIP MYO1D MYOD1 MYOF MYOM1 N4BP1 N4BP2L1 NAGLU NAP1L2 NARF NCAPD2 NCAPG NCF2 NCOA1 NCOA3 NDE1 NDRG1 NDRG2 NDUFAF2 NEDD1 NEK2 NET1 NEU4 NFIA NGB NGFR NHS NIF3L1 NKIRAS2 NKX2-5 NLK NLN NMNAT3 NMU NOD2 NOSTRIN NOVA1 NQO1 NR0B2 NR1I2 NR3C2 NR5A2 NRG3 NRP2 NSDHL NSF NSG2 NT5DC1 NT5E NTN1 NTRK2 NUDT16 NUDT9 NUF2 NUFIP2 NUP107 NUP205 NUP62CL NUP85 NUPR1 NXNL1 OAF OAS3 OASL ODAM ODF2L OGDHL OLFM2 OLR1 ORMDL2 OS9 OSBPL10 OSGIN2 OSMR OXER1 P2RY2 PACSIN2 PAFAH1B2 PAICS PAK2 PANX2 PAPOLA PARM1 PARP14 PARP3 PAX4 PBLD PBX1 PCCB PCDH7 PCDHB5 PCGF6 PCLAF PCMTD1 PCSK1 PDCD4 PDE10A PDGFD PDIA2 PDIK1L PDK4 PDLIM7 PDX1 PEBP1 PEBP4 PEX11B PFKP PGM3 PGRMC2 PHACTR2 PHACTR3 PHB2 PHF19 PHLDA1 PHPT1 PHYHIPL PID1 PIGL PIGP PIK3C2B PKDCC PKNOX2 PLA2G15 PLA2G4A PLAG1 PLAT PLAU PLCL2 PLEC PLEK2 PLEKHA5 PLEKHM1 PLIN3 PLK4 PLS3 PLXNB2 PMAIP1 PMEPA1 PNRC1 POF1B POFUT4 POLE2 POLR1D POLR1E POLR3H POMC PON2 PON3 POSTN PPFIA1 PPIC PPME1 PPP1R1A PPP4C PPP4R1 PPP6C PRDM1 PRDX2 PRDX3 PRIM2 PRIMA1 PRKCD PROX1 PRPF40A PRPS2 PRR13 PRRG4 PSAT1 PSMA4 PSMB9 PSMD14 PSMD4 PSMD6 PSMD7 PSPC1 PTGER2 PTGER4 PTGES PTGR3 PTHLH PTK7 PTPN12 PTPRE PTPRN PTPRN2 PTTG1 PWWP3B PXDN PXMP2 RAB26 RABGAP1L RAD21 RAD54B RAD54L RAI14 RAMP3 RAP1B RAP1GAP RASA1 RASAL2 RBBP5 RBM41 RBM43 RBMS2 RDH12 REEP1 REEP2 REEP4 RELB REV3L REXO2 RFTN1 RGS16 RHBDD3 RHBDF1 RILP RIN2 RIPK2 RIT1 RNASE1 RNASEH2C RNASEL RND3 RNF128 RNF149 RNF19B RNF213 RNF24 RNF38 ROPN1L RORC RP2 RPAP2 RPGRIP1L RPL10L RPL15 RPL22 RPL29 RPL3 RPL39L RPL7 RPS9 RRAD RSAD2 S100A10 S100A13 S100A2 SAE1 SAMD12 SAMD9 SARDH SBNO2 SCAMP5 SCAPER SCCPDH SCEL SCN4B SEC14L2 SEC23B SEC61A1 SEC61B SEC63 SECISBP2 SELENOP SELENOW SEM1 SEMA6D SERPINA1 SERPINB3 SERPINB4 SERPINH1 SESTD1 SETBP1 SETD1B SEZ6 SFRP1 SFRP5 SFXN1 SFXN2 SGIP1 SGMS1 SGMS2 SGSH SGSM1 SH3BGRL3 SHC2 SHCBP1 SHISA2 SHISA9 SIGLEC11 SIRT2 SIRT3 SIX5 SKAP1 SLC13A3 SLC16A1 SLC16A10 SLC16A5 SLC16A6 SLC17A7 SLC1A4 SLC20A1 SLC22A3 SLC25A13 SLC25A20 SLC25A22 SLC25A34 SLC25A35 SLC25A42 SLC2A1 SLC2A2 SLC30A7 SLC34A3 SLC35C1 SLC35F2 SLC37A1 SLC38A10 SLC38A5 SLC38A6 SLC39A3 SLC39A5 SLC39A8 SLC44A1 SLC44A4 SLC45A2 SLC48A1 SLC4A4 SLC5A2 SLC6A6 SLC9A1 SLCO4A1 SLFN13 SLFN5 SMAD3 SMARCA4 SMS SNAP23 SNRPB SNRPD1 SNRPG SNTG1 SNX27 SNX3 SOCS1 SOCS7 SOX15 SOX3 SOX4 SP140L SPACA3 SPAG5 SPAST SPATA2L SPOCD1 SPOCK1 SPPL2B SPRR1B SPRYD3 SRBD1 SRP19 SSBP2 SSTR3 ST3GAL1 ST3GAL4 ST6GALNAC1 STAMBPL1 STARD4 STARD7 STAT1 STC1 STC2 STEAP2 STK11 STK4 STK40 STX4 STXBP6 SUCNR1 SULF2 SULT1C2 SUN1 SYBU SYNE1 SYNGR4 TAF10 TAF1A TAP1 TAP2 TARBP2 TBC1D15 TBC1D2 TBC1D8 TBKBP1 TC2N TCEA3 TCERG1L TEAD3 TENT5C TERT TEX261 TFAP2A TFCP2L1 TFPI TGFA TGFB1 TGFB1I1 TGFBI TGFBR3 THAP7 THEM4 THRA THSD7B TIMELESS TMC6 TMED2 TMED6 TMEM132C TMEM140 TMEM184B TMEM44 TMEM50A TMEM54 TMEM62 TMEM80 TMEM97 TMPRSS3 TMSB10 TMT1A TMTC2 TNFAIP6 TNFRSF10D TOLLIP TOP6BL TPD52L2 TPI1 TPO TPRG1 TPSG1 TPST2 TRADD TREM1 TRIAP1 TRIM24 TRIM44 TRIML1 TRIO TRIP10 TRIP13 TRIP4 TSN TSPAN1 TSPAN5 TSPAN8 TSPYL1 TTC39B TTC7A TTC7B TTC9B TTLL11 TTLL5 TUBA1C TULP3 TUSC3 TWF2 TWIST1 TXN2 TXNDC15 TXNDC9 TYMS UBA6 UBAC2 UBAP2L UBC UBE2A UBE2C UBE2G2 UBE2J1 UBE2K UBE2S UBE2T UBE2Z UBE4B UBL3 UBL7 UBN2 UBR5 UEVLD UPP1 USF2 USH1C USP14 USP18 USP2 USP32 UTF1 UTP6 UTRN UTS2R UXT VCL VGLL1 VIPR2 VKORC1 VPS37D VPS41 VSIG1 VSNL1 WDFY2 WDHD1 WDR25 WDR37 WDR6 WDTC1 WNK2 WNT6 XAF1 XKR8 YWHAB ZBED3 ZBTB16 ZC3H14 ZC3HAV1 ZDBF2 ZDHHC7 ZFPM1 ZMPSTE24 ZMYM1 ZNF10 ZNF189 ZNF205 ZNF213 ZNF253 ZNF302 ZNF33A ZNF33B ZNF358 ZNF365 ZNF444 ZNF446 ZNF510 ZNF524 ZNF532 ZNF704 ZNRF1 ZSWIM5
Column: jciinsight-10-174264-s248.xlsx-Table_S8-Unnamed_1

Genes (103): ELAPOR1 GPD1L GPR27 GUCY1A2 HADHA HEPACAM2 HEYL HIP1R HOOK1 INSL3 INTS6 KCNH2 KCNK17 KIF12 KLF16 KLHDC9 KLK1 LRRC36 LRRN3 MAPK9 MARCHF8 MCF2L MEIS1 MFSD6L MLXIP MNX1 MTUS1 MTUS2 MYLIP MYOM1 NAGLU NCOA1 NGFR NOVA1 NT5DC1 NTRK2 OAF OS9 PAPOLA PARM1 PCSK1 PDIA2 PDX1 PEBP1 PEBP4 PGM3 PHYHIPL PLCL2 POLR1E POMC PON3 PSAT1 PTPRN2 RAMP3 RDH12 REEP2 REV3L RNASE1 ROPN1L RORC RPL22 RPL29 RPL7 SCN4B SEC23B SEC61B SEMA6D SFRP1 SGSH SGSM1 SHC2 SLC16A10 SLC25A22 SLC25A34 SLC2A2 SLC39A5 SLC48A1 SNTG1 SPRYD3 SRP19 STK40 TARBP2 TBC1D8 TGFBR3 TMED6 TMEM132C TPST2 TRIM44 TTC9B TXN2 UBE2G2 UBE2J1 UBL7 UTRN WDR37 WDR6 WNK2 ZBED3 ZNF10 ZNF213 ZNF444 ZNF446 ZNF524
Column: jciinsight-10-174264-s248.xlsx-Table_S8-Unnamed_2

Genes (710): ABAT ABCA12 ABCA8 ACADL ACADVL ACAT1 ACOT9 ACOX2 ACTN1 ADAM28 ADAMTSL3 ADARB2 ADHFE1 AGA AGPS AGR3 AJAP1 AKAP7 ALB ALDH1L2 ALDH6A1 ALKAL2 AMBP AMIGO1 ANGPTL1 ANKLE2 ANKRD50 ANLN ANO1 ANPEP AOX1 APBB1 APOH APOLD1 APPL1 AQP8 ARPC2 ART3 ASAP1 ATAD2 ATP6V1D BACE1 BARD1 BCL11A BEX1 BEX2 BEX4 BEX5 BLM BNIP3 BRCA1 BTG1 BTG2 BUB1 BUB1B C16orf89 C5 C6 C6orf120 C6orf89 C7 CA4 CA7 CAMK1D CAND2 CAPN9 CAT CAVIN2 CBFA2T3 CCDC110 CCDC116 CCDC141 CCDC69 CCN6 CCND2 CCNG1 CCNG2 CD36 CDC20 CDCA4 CDH2 CDH22 CDH3 CDIP1 CDO1 CECR2 CEL CELA2B CELF4 CEMIP2 CENPK CENPN CERK CERS4 CFTR CHEK1 CHGA CHID1 CHST9 CITED2 CKAP2 CKAP2L CKS2 CLDN5 CLEC7A CLU COA3 COCH COL11A1 COLEC11 COPS3 CP CPA2 CPQ CSMD3 CSNK1A1 CST6 CSTB CTNND2 CTRC CTRL CTSF CXCL12 CYB5A CYP46A1 CYYR1 DDOST DHRS12 DHTKD1 DIP2B DIRAS3 DIS3L DKK1 DLGAP5 DLK1 DNAJA4 DNAJB4 DNAJB9 DNAJC9 DNASE1L3 DNMT1 DPEP1 DPH5 DPP10 DPP6 DPT DSCC1 DSN1 DTL DTNA DUS4L DUSP26 DYM DYNC1I2 DYNC2H1 DYNC2I1 DZIP1 EBAG9 ECHDC3 ECI2 ECRG4 ECSIT EDNRB EEF1AKMT3 EFR3A EGF EGFL7 EIF2A EIF2AK3 EIF3F EIF3G EIF4B EIF4E2 ELAPOR1 ELK3 ELOA ELOC ELOVL2 EMCN ENPP1 EPAS1 EPHA2 EPHX1 EPHX2 ERBB4 ERP27 ERP29 ESRRG ETFRF1 F10 F11 F5 F8 FADD FAIM FAM107A FAM162B FAM91A1 FANCI FBLN5 FBXL2 FERMT3 FGFR1 FGL1 FHDC1 FHIT FIGN FKBP11 FKBP2 FLT3 FOXM1 FOXO3 FOXP2 FRMD6 FUNDC2 FXYD1 FYTTD1 GABARAP GABARAPL1 GALNT11 GALNT17 GALNT6 GAMT GATA2 GATM GC GFRA1 GFUS GHR GID4 GINS3 GJB6 GKAP1 GLS2 GMNN GNE GNG7 GNMT GP2 GPHA2 GPR155 GPR87 GRAMD2B GRB10 GRB14 GSDMB GSTA1 GSTA4 GUCA1C GUCY1A2 HAGH HBB HDIP1 HDLBP HEBP1 HELLS HERPUD1 HEYL HHEX HMMR HOGA1 HOMER2 HPN HS6ST2 HSD17B8 HSF2BP HSPB8 IAPP IBSP ID4 IFNGR2 IFRD1 IFT56 IGBP1 IMMP2L IMPA2 IMPDH2 INPP4B IRAG2 IRAK2 ITGAM ITIH5 ITSN2 JADE1 JUN KANK1 KANK3 KCNJ16 KCNJ5 KCNJ8 KCNK17 KCNK3 KCTD10 KIF1A KIF26A KIRREL2 KLB KLF11 KLF13 KLF15 KLF9 KLHL13 KLHL3 KLK1 KLKB1 KPNA1 KRT15 KRT18 KRT6B KYNU LBH LCMT1 LDHB LETM2 LGALS2 LIFR LIPG LMBRD1 LMNB1 LMNB2 LMO3 LPA LPAR3 LRP3 LRRC15 LRRC31 LSM8 MAD2L2 MADCAM1 MAGEE1 MALL MAN1A1 MAP2 MAP4K5 MAPK6 MCM2 MCM6 MED11 MED12 MEIS1 MELK MID2 MOCOS MPP1 MT1E MT1F MT1G MT1H MT1HL1 MT1M MT1X MT2A MTUS2 MUC15 MUC4 MVP MYC MYCT1 MYO1D MYOF MYRIP NANOS1 NAP1L2 NAP1L5 NCAPG NDFIP1 NEXMIF NFIC NGFR NIBAN1 NIF3L1 NMU NPTX2 NPY NR5A2 NRCAM NRP2 NRSN2 NSDHL NT5C3B NUCB2 NUDT11 NUF2 NUFIP2 NUP107 NUP62CL NUPR1 OASL OGN OSBPL10 OSGIN2 OXA1L P2RX1 P4HB PACSIN1 PAFAH1B2 PAIP2 PAK3 PALMD PCDH17 PCDH7 PCDH9 PCDHB5 PCLAF PDGFD PDIA2 PDK4 PEBP1 PEMT PEX5L PEX7 PGBD5 PHACTR3 PHB2 PHF19 PHPT1 PHYHD1 PHYHIPL PITPNC1 PKHD1 PKNOX2 PLA2G1B PLAT PLCXD3 PLEKHM1 PLK4 PLS3 PLTP PM20D1 PMAIP1 PNLIPRP1 PNLIPRP2 PNPLA7 PNRC1 POF1B POLE2 PPFIA1 PPP1R1A PPP2R2D PPP4C PPP4R1 PRDM11 PRIM2 PRIMA1 PRKAR2B PRSS3 PSMA4 PSMD6 PTGER4 PTH1R PTHLH PTPRN2 PTPRS PTTG1 PTX3 PWWP3B QDPR QPRT R3HCC1 RAB39B RAD21 RAD54B RAD54L RAMP1 RAMP3 RAP1B RARRES2 RASA1 RASAL2 RASD1 RBMS2 RBP1 RBPJL RCAN2 REEP1 REG1A REG1B REG3G REXO2 RGMA RGN RGS2 RHBDF1 RHOBTB3 RIT1 RNASE1 RNASEL RND3 RNF128 RNF130 RNF149 RNF24 ROBO4 RORA RP2 RPGRIP1L RPL29 RPL3 RPL36 RPL39L RPS14 RPS9 RRAD RUNDC3B RWDD1 S100A10 SAE1 SAMD12 SAMD9 SAT2 SCARA5 SCD5 SCEL SCG5 SCGB3A1 SCGN SCN2B SCN4B SCTR SEC11C SEC63 SEL1L SELENOP SELENOW SEM1 SEMA3G SEMA6A SEMA6D SERPINA1 SERPINA5 SERPINB3 SERPINB4 SERPINH1 SERPINI1 SERPINI2 SESTD1 SETBP1 SFRP1 SFRP5 SFXN1 SGCE SGIP1 SGK1 SGMS2 SH3BGRL3 SHCBP1 SHISA2 SIGLEC11 SLC16A10 SLC16A5 SLC17A4 SLC1A2 SLC20A1 SLC22A3 SLC25A18 SLC25A6 SLC2A1 SLC2A11 SLC30A2 SLC30A7 SLC35C1 SLC35F1 SLC35F2 SLC37A1 SLC39A5 SLC44A1 SLC44A4 SLC4A4 SLC5A9 SLC6A6 SLC7A2 SLC9A1 SLCO4A1 SLIT3 SMAD3 SMARCA4 SMDT1 SMS SNRPB SNRPG SNX27 SOCS2 SOX4 SPAG5 SPOCD1 SPOCK1 SRM SRPX SST ST3GAL4 ST6GALNAC1 ST6GALNAC6 STAMBPL1 STARD4 STC1 STC2 STEAP4 STX4 SUCNR1 SULF2 SULT1C2 SUN1 SV2B SYBU SYCN SYNE1 SYNGR1 SYT4 TAP2 TBC1D2 TCEAL2 TEAD3 TENT5C TFPI TFPI2 TGFA TGFB1 TGFB1I1 TGFBI TGFBR3 THSD7B TLE2 TM7SF2 TMED6 TMEM131L TMEM132C TMEM140 TMEM184B TMEM220 TMEM44 TMEM54 TMOD1 TMPRSS3 TMSB10 TMT1A TMTC2 TNFAIP6 TNFRSF10D TOP6BL TPD52L2 TPRG1 TPST2 TRADD TRHDE TRIO TRIP13 TRIP4 TRPV6 TSN TSPAN1 TSPAN33 TSPAN5 TSPAN7 TSPAN8 TTC28 TTC39B TTC7A TTC7B TTLL5 TTLL7 TUBA1C TWF2 TWIST1 TXNDC9 TYMS UBA6 UBAC2 UBC UBE2A UBE2C UBE2J1 UBE2Z UBR5 UEVLD UFL1 UMOD USH1C USP2 USP32 USP44 UTP6 UTRN VAV3 VCL VGLL1 VIPR2 VKORC1 VLDLR VPS37D VSIG1 VSNL1 WDHD1 ZBED3 ZBTB16 ZC3HAV1 ZDBF2 ZDHHC7 ZFP28 ZHX3 ZMPSTE24 ZMYM1 ZMYND11 ZNF22 ZNF33B ZNF365 ZNF503 ZNF532 ZNF704 ZNF85 ZSCAN18
Column: jciinsight-10-174264-s248.xlsx-Table_S8-Unnamed_3

Genes (220): ABLIM3 ACTB ACTN4 AHNAK2 AHSA1 ALDOA AMIGO2 ANLN ANO1 ANXA1 ANXA3 AP1S3 AP2M1 ARPC2 ASPH ATIC ATP6V1D AURKA B3GNT5 B4GALT5 BCAR3 BMAL2 BUB1 BUB1B C19orf33 CAMK2N1 CAPZB CCNB1 CCNB2 CDA CDC25C CDCP1 CDH3 CDK1 CDKN2B CEACAM1 CENPE CEP55 CETN2 CHST11 CIP2A CKAP2L CKS1B CKS2 CLIC3 COL17A1 COXFA4L3 CRABP2 CREG2 CST6 CSTF2 CTNNBL1 DIAPH3 DKK1 DLGAP5 DNTTIP1 DTYMK DYNC1I2 EIF6 ELOC ENO1 EPHA2 EPHA4 ERCC6L ESM1 FABP3 FAM81B FLNB FOXL1 FRMD5 FSCN1 GAD1 GJB3 GLA GNA15 H2AC6 H2BC21 H2BC5 H4C8 HCCS HMMR HRH1 HSF2BP HTATIP2 IBSP IFI27 IGFBP3 IGFL2 IL18 IL1RAP IL1RN INPP4B ITGA2 ITGA3 KCNN4 KIF15 KIF18A KIF20A KIF23 KIF2C KIF4A KLF7 KRT16 KRT19 KRT6A KRT7 LAMA3 LAMB3 LDHA LPCAT2 LRRC8A LRRN1 LY6E MACC1 MAD2L1 MAL2 MALL MANBAL MBOAT2 MCM10 MET MNAT1 MTMR2 MUC4 NCAPG NDE1 NECAP2 NEK2 NEK6 NET1 NMI NMU NOD2 NRIP3 NRP2 NSDHL NUP93 NUSAP1 OASL OCIAD2 OIP5 P2RY2 PAICS PANX1 PCDH7 PDCD10 PFKP PGK1 PHACTR3 PKM PLAAT3 PLAU PLAUR PLBD1 PLEK2 POLB PPME1 PRTFDC1 PSCA PSMD1 PSMD11 PSMD14 PSMD7 PSMD8 PTGES PTK6 RAB42 RAC1 RAD51 RAD54B RALA RALB REEP3 REXO2 RHOC RPE RPL39L RRAS S100P SACK1A SAE1 SCEL SERINC2 SFN SLC2A1 SLC35F2 SLC39A10 SMS SPATS2L SPINT2 SPRR1B SQLE ST3GAL1 STK3 STMN1 STRA6 SUMO1 TMEM185A TMEM50A TMPRSS4 TNS4 TOP2A TPD52L2 TPX2 TREM1 TRIM29 TRIP13 TTC9 TTC9C TTK TTLL5 TUBA4A TXN UBE2A UBE2C UXS1 VAMP3 ZBED2 ZNF185 ZWINT
Column: jciinsight-10-174264-s248.xlsx-Table_S9a-Unnamed_7

Genes (101): ABCA5 ACACB ACADVL ALDH5A1 ALKBH5 ATP1A2 ATP2A3 ATP5F1A ATP8A1 BTG2 BTNL9 C6orf120 CAMKK1 CASKIN2 CBFA2T3 CBX7 CCND2 CCNG1 CD300LG CIRBP CLN8 CNNM3 CNOT6L COL4A3 COX10 CXXC1 CYB5D1 CYB5D2 DLL1 DNASE1L3 EIF4B ELAC1 ERP29 FAM107A FBXO9 FKBP11 GPS2 HEXD IGFN1 IL11RA INTS15 IQCN IRAK4 KSR1 LMO3 LRP6 MADCAM1 MAN2A2 MAST3 MBD1 MFSD6L MMRN1 MYBBP1A MYRIP NAA16 NXF1 PDK4 PGPEP1 PHF10 POU6F1 PPM1D PRLR PTGER4 PTGR3 RABEP1 RASIP1 RNF167 RSAD1 SAFB2 SAT2 SCARA5 SCARF1 SEC11C SELENOP SEMA3G SEMA6C SETD1B SGSM2 SLC25A45 SLC39A5 SLC5A9 SOCS2 SYT15 TDRD10 TF TMEM220 TMEM88 TMT1A TP53INP1 TPCN1 TSPAN33 TTN TUBE1 UBE2G2 USHBP1 WDR37 XBP1 ZBTB40 ZFP3 ZNF33A ZZEF1
Column: jciinsight-10-174264-s248.xlsx-Table_S9a-Unnamed_10

Genes (270): ABCC3 ACP6 ACSL5 ADAM28 ADAP1 ADORA2B AGR2 AGR3 ALDOA ALS2 AMBRA1 ANKFN1 ANKRD22 ANTXR2 ANXA10 ANXA11 AP1S3 AP3M2 ARFIP1 ARHGAP26 ASAP2 ASPHD2 ATIC ATP10B ATP2C2 B3GNT3 B4GALT4 BAIAP2L1 BATF BCAS1 BCL2L15 BIK BMP4 C19orf33 CA9 CABLES1 CACNB3 CAPN1 CAPN5 CAPN9 CASP10 CASP8 CAST CD55 CD82 CDCP1 CDK7 CDS1 CEACAM1 CEACAM5 CEACAM6 CEP72 CGN CHRNA5 CLDN23 CLIC3 CNNM4 COG7 COL17A1 CORO2A CREG2 CRIP1 CST1 CSTB CTNNA1 CTTN CXorf38 CYP2S1 DAPP1 DHRS9 DNAH2 DNAJA4 DNM2 DOCK5 EFNA4 EGLN3 ELF3 ELOVL6 EMP2 ENDOD1 EPB41L1 EPHA2 EPHX4 EPS8L1 ERBB2 ETHE1 EXPH5 FA2H FBXO34 FHDC1 FHL2 FMN1 FOXL1 FOXQ1 FRMD5 FUT2 FUT3 FXYD3 GAD1 GALNT12 GALNT6 GBP2 GCNT3 GDPD3 GIPC1 GJB3 GNA15 GOLM1 GPD2 GPR35 GPRC5A GRHL1 GSDMB HARS2 HK2 HOXB5 HOXB6 HOXB7 HS3ST1 IGFBP3 IGFL2 IL1RN IL7 INAVA KCNE3 KCNK1 KDM3A KLF5 LAD1 LEMD1 LGALS3 LIMA1 LIPH LMO7 LPCAT4 LRRC31 LRRC8A LY6E MAL2 MALL MBOAT1 MBOAT2 MGAT4B MLKL MLPH MMP28 MPZL2 MST1R MSX2 MTFMT MTMR11 MUC1 MVP MYEOV NDE1 NET1 NMU NQO1 NR1I2 OCIAD2 OSBPL3 P2RY2 PAK1 PALB2 PARP3 PCDH1 PCSK6 PCTP PIK3C2B PKM PKP3 PLAC8 PLBD1 PLEK2 PLXDC1 PPARG PRR15 PRRG4 PSEN1 PTK6 PTPRR PTTG1IP RAB25 RAB27B RAC1 RAPH1 RELA RHBDF1 RHBDL2 RHPN2 RIPK3 RNF149 RNF39 RTP4 S100A6 S100P SACK1H SAMD12 SANBR SCCPDH SCIN SDC1 SDR16C5 SERINC2 SERPINB3 SGPP2 SH2D4A SIM2 SLC16A5 SLC26A9 SLC44A1 SLC4A11 SLC6A14 SLC9A1 SLC9A2 SLCO4A1 SLPI SMAD3 SMAGP SORD SP1 SPOCD1 SPTLC2 SRD5A3 ST14 ST6GALNAC1 STK39 STS STX7 STYK1 SULT1C2 SUMO1 SYTL2 TACSTD2 TCF7L2 TFF1 TGFA TJP3 TLCD1 TMC5 TMC7 TMEM141 TMEM171 TMEM182 TMEM62 TMEM92 TMPRSS3 TMPRSS4 TNFSF11 TPRG1 TRAK1 TRIM31 TRPM4 TSPAN1 TSPAN15 TSPAN3 TTC9C TTLL12 TUFT1 USP54 VILL VSIG1 VSIG2 WFDC2 WNT7A ZDHHC3 ZDHHC5 ZDHHC7 ZMYND8 ZNRF1
Column: jciinsight-10-174264-s248.xlsx-Table_S9a-Unnamed_13

Genes (283): ABI3 ACADM ACAT1 ACTL6B ACVR1C ADCY1 ADCY5 ALKBH5 AMD1 ANGPTL1 AOX1 APBB1 APLP1 APOH APOLD1 ARHGDIG ARHGEF15 ASPNAT ATCAY ATP1B2 ATP5F1A ATXN10 BCL2 BEX1 BEX2 BEX4 BTG1 C1QL1 C6orf120 C6orf89 C7 CACNA2D2 CACNB2 CAMKK1 CAND2 CAVIN2 CBFA2T3 CCDC141 CCNC CCND2 CD300LG CD36 CDH22 CELF3 CELF4 CERK CHST9 CIROZ CITED2 CLDN5 CLTRN CLU CNIH2 CNTFR COL4A3 COLEC11 COPS3 CPLX2 CSF1 CTNNA2 CXCL12 CYB561D1 CYP46A1 CYYR1 DIPK1B DIRAS1 DLG2 DNASE1L3 DPT DSCAM DSCAML1 DTNA DUSP26 DZIP1 ECHDC3 EDNRB EGFL7 ELAC1 ELL2 ELOA ELOVL2 EMCN EPM2A F10 F11 F8 FAM107A FAM117A FAM120C FAM135B FAM162B FAM184A FBLN5 FBXL16 FBXO9 FGFR1 FREM1 FUNDC2 FYB2 FZD4 G6PC2 GABARAP GAD2 GC GCGR GDAP1L1 GHRL GNAZ GNG7 GPC3 GPM6A GPR162 GRB10 GRIK5 GSTA4 GYPC HDHD2 HEYL HLF HMGCLL1 HMGN3 HPN HS6ST3 IAPP IGFN1 INA INSYN1 ITIH5 KANK3 KAT2B KCNA2 KCNH6 KCNJ8 KCNK17 KCNK3 KIF1A KIF5C KLKB1 LAMB4 LGI3 LMBRD1 LRRC2 LRRN3 LYRM2 LYVE1 MAN1A1 MAP2 MAPK4 MAPK8IP1 MBD1 MBP MCOLN3 MGAT4A MMRN1 MOCS1 MOCS2 MPP1 MRO MT1X MTUS2 MYCT1 MYRIP NAP1L2 NAP1L5 NDST1 NEXMIF NFIA NFIB NGFR NOVA1 NPR1 NPY NRCAM NRG2 NRSN2 NSG2 OGDHL OGN PAK3 PALMD PAPSS2 PBX3 PCDH17 PCSK1 PDE2A PDE3B PDE8B PHF10 PHYHIPL PI16 PIPOX PLCXD3 PLVAP POLR3H POMC PPP1R1A PRKAR2B PRKN PTP4A3 PTPRN PTPRS RAB39B RAMP2 RAMP3 RASD1 RASGRF1 RASIP1 RCAN2 REV3L RHOBTB3 RIC3 RIMBP2 ROBO4 RORA RTN4RL1 RUNDC3A RUNDC3B SATB1 SCD5 SCG3 SCG5 SCGN SCN4B SDK1 SEC11C SEC63 SELENOP SEMA6A SETBP1 SEZ6 SFRP1 SGCE SGK1 SLC17A7 SLC22A17 SLC29A4 SLC2A2 SLC30A8 SLC6A17 SLC7A2 SLC8A2 SLIT3 SLITRK1 SNX3 SOCS2 SPTB SPTBN4 SRPX SSR1 SST ST6GALNAC6 STEAP4 SYNGR1 SYP SYT4 SYT7 TCEAL2 TF TGFBR3 TLL1 TMEM131L TMEM196 TMEM63C TMEM88 TMOD1 TOM1L2 TRARG1 TSPAN33 TSPAN7 TSPYL1 TTC7B TUSC3 TXNL1 USHBP1 USP2 UTRN VAMP2 VGF WASF3 WDR37 ZHX3 ZNF22 ZNF76
Column: jciinsight-10-174264-s248.xlsx-Table_S9a-Unnamed_16

Genes (635): ABCA13 ABCC3 ABLIM3 ABTB2 ACOT9 ACP6 ACSL5 ACTB ACTL6A ACTN4 ADAM8 ADAP1 ADM ADORA2B ADSS2 AGR3 AHNAK2 AHR ALDOA AMIGO2 ANKFN1 ANKRD22 ANKRD27 ANLN ANO1 ANXA1 ANXA10 ANXA2 ANXA3 AP1S3 APLP2 AQP5 ARAP3 AREG ARFIP1 ARHGAP42 ARL14 ARL6IP1 ARL6IP6 ASAP2 ATP6V1D B3GNT3 B3GNT5 B4GALT4 B4GALT5 BAIAP2L1 BATF BCAR3 BCAS1 BCL2L1 BCL2L15 BHLHE40 BHLHE41 BICD1 BIK BLZF1 BMAL2 BMP4 BPNT1 BTBD10 BUD31 C19orf33 C1GALT1 C1orf116 C4BPB C5orf34 C5orf46 CABLES1 CACNB3 CAMK2N1 CAPG CAPN1 CAPN2 CAPN5 CARD11 CARD6 CBLC CBX3 CCDC146 CCDC68 CCNA2 CCNB2 CCNG2 CD55 CD58 CD59 CD82 CDA CDC20 CDC25C CDC6 CDCA4 CDCA8 CDCP1 CDH3 CDK1 CDK2 CDKN3 CDR2L CDS1 CEACAM1 CEACAM5 CEACAM6 CELSR1 CENPW CETN2 CFL1 CGN CHEK1 CHMP2A CHRNA5 CKS1B CKS2 CLDN12 CLDN23 CLDN4 CLIC3 CLTB CMTM6 CNIH4 CNNM4 COL17A1 COL7A1 CORO2A CP CPOX CREG2 CRIP1 CST6 CSTB CTDSPL CTNNA1 CTNNBL1 CTTN CTTNBP2NL CXorf38 CYP27C1 CYP4F3 DAPP1 DCBLD1 DCBLD2 DDX60L DGKH DGUOK DHRS9 DKK1 DLGAP5 DNAAF11 DNAH2 DNAJA4 DNTTIP1 DOCK5 DOK4 DTX4 DUOX1 DUOXA1 DUS4L DUSP11 DUSP6 DUSP7 DYNLT1 DYNLT3 E2F7 E2F8 ECT2 EDAR EFNA1 EFNA4 EFNA5 EFNB2 EGLN3 EIF2AK2 EIF6 ELF3 ELOC ELOVL6 EMP2 ENDOD1 EPB41L1 EPHA2 EPHA4 EPHX4 EPS8 EPS8L1 EPS8L2 ERBB2 ERCC6L EREG ESCO1 ETHE1 EXOC1 EXPH5 F3 FA2H FADD FAM111B FAM81B FANCA FANCD2 FANK1 FBXL2 FBXO34 FGD6 FGFBP1 FHL2 FIRRM FLNB FMN1 FOXL1 FOXQ1 FRK FRMD5 FUT2 FUT3 FXYD3 GABRP GAD1 GALE GALNT3 GATA3 GBP2 GIPC1 GJB2 GJB3 GJB6 GNA15 GNRH1 GPD2 GPR35 GPR87 GPRC5A GPSM2 GREB1L GRHL1 GSDMB GSS GTF2IRD1 H2BC21 H2BC5 HCCS HDGF HDIP1 HELLS HK2 HOXA13 HOXB3 HOXB5 HOXB7 HOXB9 HOXC9 HRH1 HS3ST1 HSF2BP HSP90AA1 HSPB1 HTATIP2 ID1 IFI27 IFI44 IGF2BP2 IGF2BP3 IGFBP3 IKZF2 IL18 IL1RAP IL1RN IL20RB INAVA INF2 INPP4B INTU IRAK2 IRF6 IRS1 ITGA2 ITGA3 ITGA6 ITGB4 ITGB5 JPT1 JRKL JUP KCNK1 KCNN4 KCTD11 KCTD5 KDM3A KDM5B KIF13B KIF15 KIF18A KIF23 KIF2C KIF4A KLF5 KLK10 KLK6 KLK7 KNTC1 KRAS KRT15 KRT16 KRT18 KRT19 KRT6A KRT7 KRT8 LACTB2 LAD1 LAMA3 LAMB3 LAMC2 LDHA LEMD1 LETM2 LGALS3 LGALS3BP LIPH LMO4 LMO7 LPCAT2 LPCAT4 LRRC1 LRRC8A LRRFIP1 LRRN1 LY6E LYPD3 MACC1 MAL2 MALL MANBAL MAP4K4 MBIP MBOAT1 MBOAT2 MET MGAT4B MGLL MICAL2 MINDY2 MITD1 MLPH MMP11 MMP13 MMP28 MMP7 MNAT1 MND1 MPZL2 MPZL3 MSLN MST1R MSX2 MTMR11 MUC1 MUC20 MUC4 MVP MYD88 MYEOV MYOF N4BP1 NCAPG NCK1 NDE1 NDP NEK2 NET1 NFE2L3 NHS NKIRAS2 NMI NMU NR2C1 NSDHL NUF2 NUMB NUP37 NUP62CL NUSAP1 OAS1 OASL OCIAD2 ODF2L OIP5 OPN3 ORMDL2 OSBPL10 OSBPL3 OXSR1 P2RY2 PABIR3 PAK1 PALB2 PARP12 PARP3 PBK PCDH1 PCLAF PCSK6 PDCD10 PDLIM7 PERP PFKP PGK1 PGM2L1 PHACTR3 PHLDA2 PHLDA3 PIAS3 PJA1 PKM PKP3 PLA2R1 PLAAT3 PLAC8 PLAG1 PLAT PLAUR PLBD1 PLEC PLEK2 PLEKHA6 PLEKHA7 PLK4 PLS1 PLXNA3 PMEPA1 PML POLB POLE2 POLQ PON2 PPARG PPL PPME1 PPP1R13L PPP1R14C PPP1R1C PPP3CA PPP4C PPP4R1 PRKCD PRKCI PRR15 PRRG4 PSCA PSEN1 PSMA5 PSMG3 PSRC1 PTGES PTGS2 PTHLH PTK6 PTPN12 PTPN14 PTPRH PTPRR PTTG1IP PYGB RAB25 RAB27B RAB38 RAC1 RAD18 RAD51 RAD54B RAD54L RALB RBM41 REEP3 RHBDF1 RHBDL2 RHOC RHOF RHPN2 RIT1 RNASEL RNF149 RNF39 RPA3 RPL39L RRAS RRM2 RTP4 S100A10 S100A11 S100A13 S100A14 S100A16 S100A2 S100A6 S100P SACK1A SACK1B SACK1H SAMD12 SAMD9 SANBR SASS6 SCCPDH SCEL SCNN1A SDC1 SDR16C5 SEC14L2 SELENOW SERINC2 SERPINB3 SERPINB4 SERPINB5 SESTD1 SFN SFTA2 SFXN3 SH2D4A SHROOM3 SIM2 SINHCAF SLC16A5 SLC22A3 SLC25A24 SLC2A1 SLC35A2 SLC35C1 SLC35F2 SLC39A11 SLC4A11 SLC6A14 SLCO1B3 SLPI SMAD3 SMAGP SMS SMURF1 SNRPG SNX7 SOX4 SPAG1 SPAG17 SPATS2L SPDEF SPIN4 SPINT2 SPOCD1 SRD5A3 SRI ST14 STIL STK24 STK3 STK31 STK39 STRA6 STYK1 SUN1 TACSTD2 TAGLN2 TBX19 TCF7L2 TCN1 TEAD3 TES TFAP2A TFPI TGFA TGFB2 TGIF1 TJP3 TLCD1 TM4SF1 TMC6 TMC7 TMCC1 TMEM141 TMEM185A TMEM43 TMEM44 TMEM45B TMEM50A TMEM54 TMEM92 TMOD3 TMPRSS4 TMSB10 TNFRSF10A TNFRSF21 TNFSF11 TOP6BL TPD52L2 TPRG1 TPX2 TRAK1 TRIB2 TRIM16 TRIM29 TRIM31 TRIP10 TRIP13 TRIP4 TRPM4 TSG101 TSPAN1 TSPAN5 TSPO TTC9 TTC9C TTLL5 TUBA1C TUBA4A TUFT1 TWF2 UBA6 UBE2C VAMP8 VANGL1 VASP VEZT VGLL1 VILL VSIG2 WFDC2 WNT7A YOD1 YWHAZ ZBED2 ZDHHC13 ZDHHC3 ZDHHC5 ZMYND8 ZNF185 ZNF300 ZNRF1
Column: jciinsight-10-174264-s248.xlsx-Table_S9a-Unnamed_21

Paper: PMC11949049 (part 8 of 12)
